Paper: PMC10122403
Source: Rummagene, which extracts columns of genes from supplementary tables. Genes are given as human symbols even where the study used another organism, and not in the table's order.

Column: 12903_2023_Article_2925.nxml--Symbol
Caption: Interaction pairs from the 324 overlapping genes were searched using STRING. A total of **1**  Network node topology information tableCD4PTPRCIL6ITGAMIL1BLYNCD86FYNITGB2VAV1FCGR3ACD19LCKCXCR4CCL5CXCL12CCR2CCR7HCKCSF1R
Genes (20): CCL5, CCR2, CCR7, CD19, CD4, CD86, CSF1R, CXCL12, CXCR4, FCGR3A, FYN, HCK, IL1B, IL6, ITGAM, ITGB2, LCK, LYN, PTPRC, VAV1
